Paper: PMC13582704
Gene lists read by software from the paper's tables and supplementary files (Rummagene). Names were converted to human gene symbols, whatever the organism studied; row order is not kept.

Column: v1.xml-Table_1-Gene_target
Genes (36): ACTC1, ARPC2, ASCL1, B2M, BRCA1, CANX, CDH1, CDKN1B, CHEK1, CXCR4, EPCAM, ERBB2, HBG1, HINT1, IL1B, IL1R2, KL, KLF4, LIN28A, MAPK3, MYC, MYOD1, NANOG, NEUROD1, NEUROG2, PACC1, POU5F1, RBM3, RHOXF2, SEL1L, SOX2, TERT, TNFSF11, TTN, VEGFA, ZFP42
